Source: Rummagene, which extracts columns of genes from supplementary tables. Genes are given as human symbols even where the study used another organism, and not in the table's order.

Genes (9): ALB, APOA1, APOE, C3, C4A, JCHAIN, SERPINA1, SERPINC1, TF
Column: jcav11p4073.nxml--Gene
Caption: increased proteins in CCA patients than in the control group (Fig. 2 and Table **3**)  Proteins identified as significantly increased in cholangiocarcinoma than controlcancerAPOEALBAPOA1SERPINC1SERPINA1TFIGHMJCHAINC4AC3

Paper: PMC7196276
